Source: Rummagene, which extracts columns of genes from supplementary tables. Genes are given as human symbols even where the study used another organism, and not in the table's order.

Genes (6): SATB2 RAPGEF4 GADD45A MET EP300 CA2
Column: 12935_2018_Article_503.nxml--Gene
Caption: in CRC tissues compared with that in para-carcinoma tissue, consisting of 28 antisense lncRNAs, 5**1**  The most different expression of lncRNAs and their corresponding mRNAs analysed from lncRNA microarray dataSATB2EP300CA2GADD45AMETRAPGEF4

Paper: PMC5861636
